Paper: PMC11455913
Gene lists read by software from the paper's tables and supplementary files (Rummagene). Names were converted to human gene symbols, whatever the organism studied; row order is not kept.

Column: 41419_2024_7114_MOESM1_ESM.docx-2-Gene
Genes (10): GGT1, GGT5, CHAC2, GGTLC2, CHAC1, LOC102724197, DPEP1, GGTLC1, GGT7, GGTLC3

Column: 41419_2024_7114_MOESM1_ESM.docx-5-Name
Genes (5): YY1, MAZ, JUND, E2F1, STAT1

Column: 41419_2024_7114_MOESM3_ESM.xlsx-Sheet2-Unnamed_1
Genes (398): PLIN3, AHNAK, AKR1B1, PDE4A, NUP85, GDA, CUL4B, FKBP4, EIF3B, STK10, DPYSL2, FUBP1, SEPTIN9, PLEC, LTF, ITGB1, CLIC1, RPL35, SPTBN1, PABPC4, IGF2BP1, PGAM1, PGK1, KPNB1, DDX17, PHB2, RPL29, FAM120A, NCAPH, GNL3, CUL1, PRPF31, RPL4, HSPA8, ACSL3, LRPPRC, PICALM, ANXA11, EPPK1, ENO2, DPP3, CCT2, FLG2, BSG, AHCY, TGM2, CLPX, ARF3, RPL28, TPI1, OPA1, RPS11, CAPG, HSPA1A, RPS8, SEC23A, FARSB, LPCAT2, NMT1, EGFR, H2BC12, DNAJB1, SERPINB5, RAB1A, SYNCRIP, SPTLC2, ATP5F1B, RPL6, PDIA4, PDIA6, DHX9, MARCKS, ETFB, EIF4G1, RPS15A, NAMPT, TPD52L2, ALDH18A1, DGKZ, RUVBL2, DDX3X, UBE2NL, CCT3, PTPN6, DIRAS2, RPS6KA3, PSMC5, RTCB, CKAP4, KARS1, ME1, H1-4, HSP90AA1, RPS19, PRKDC, CCT8, CNDP2, SHMT2, CLTC, PA2G4, TNPO1, SFPQ, PKM, YWHAB, IDH1, TUFM, GALNT2, EPRS1, TSPAN10, NAA15, PES1, SLC25A5, HK1, RPSA, LMAN1, TMPRSS13, GLUD1, OXSR1, HSPA5, RPL10A, PDCD6IP, DLST, SRPRA, EIF2S2, HNRNPU, GOT2, PGM1, MDH2, PSMC3, GSR, MYH14, PDIA3, PRMT5, YWHAQ, BCAP31, PSMC1, VCP, PSAT1, LAP3, FSCN1, PC, ALDH1A3, ACTB, ITPR3, PCDHAC2, AARS1, DARS1, THOP1, HNRNPM, CCT4, GNAS, EEF1A1, XRCC6, TFRC, GOT1, ASNS, JUP, TBCE, APEH, GARS1, AKR1B15, DDX39B, ANXA1, RHOC, LMNB1, GLS, LDHB, HRNR, H4C1, RPL26, FH, LDHA, PHGDH, OAT, ALB, KATNA1, EIF3CL, TMED10, EIF3A, COPG1, RPS14, CALR, HSP90AB1, SMARCA5, AHSG, NIBAN2, YWHAG, VDAC1, ESRP1, U2AF2, G6PD, DSG1, PLEKHA7, IARS2, PPP2R1A, TUBA1B, ARHGAP1, AIFM1, GART, SUN2, GAPDH, EIF4G2, NUP93, DSP, PTGFRN, RPL23A, CAP1, TKT, DDX23, TUBA4A, PUF60, GSN, CCT6A, CARS1, CFL1, USP5, EIF4A3, TXNDC5, CSDE1, NPEPPS, PRKCSH, ENO1, NONO, NUCLEOLIN, TLN1, H1-0, TRIM28, LMNA, HP1BP3, CCT7, PGM2, ACTN4, PTBP1, MYH9, GMPS, WDR1, ACADVL, ASPH, MDH1, ANXA5, ATP5F1A, GPI, HSPA9, YES1, AP2M1, GSPT2, DLD, RPL11, MCM4, TXNRD1, MTHFD1, EIF2D, DDB1, PHB1, SF1, RPL7A, HARS1, CCT5, RPN1, CHD9, YWHAE, ADAR, RPS6, SND1, PFKP, TARS1, SRP72, SFN, MBOAT7, GAPDHS, SLC3A2, PRDX2, GGCT, HDLBP, TTLL12, RPS2, HNRNPA2B1, ALDOA, DPP9, LETM1, ILF3, HNRNPK, UBA2, CAPN2, UGDH, DCD, CDC37, GSTO1, PCBP2, NPM1, MARS1, PRDX1, PSMD3, RPL36A, LARS1, PLS3, CKAP5, CDK5RAP3, ERO1A, EEF2, RBM39, XRCC5, ABCE1, LUC7L2, ATP6V1A, NARS2, PGD, DYNC1H1, SRSF6, XRN2, ALDH3A1, RARS1, MYH10, OXNAD1, RDX, EEF1G, FLNA, RPL19, RPL12, DYNC1I2, HADHA, ATP5F1C, H1-2, TRAP1, YWHAZ, CANX, MTMR11, GANAB, ATIC, RAD23B, PCK2, H3C1, TLK2, SGPL1, SF3A1, TUBB, PABPC1, H1-10, FDPS, STIM2, SEC22B, RPL15, EIF2S3, RPL27, HNRNPAB, RUVBL1, FLNB, NF2, YARS1, RANBP2, ASS1, ANXA2, SMU1, EHD3, STIP1, VPS35, HSPD1, PSMA5, PSMA8, H1-5, RPL8, TGM3, LPCAT1, HNRNPR, KIF5B, HSP90B1, AKR1C4, RAB7A, ERGIC3, PARP1, KHDRBS1, RAN, DDX1, IMPDH2, HNRNPF, AP2A1, ACO2, HNRNPA1, TAGLN2, PFN1, PRPF19, TCP1, IMMT, RHOT2, RAB3IP, ACTR3, FASN, MVP, RSL1D1, SDHA, H2AC4, MYO5A, GLG1, MSN, RPS3A, P4HB, EZR, TUBB4B
